Paper: PMC2867635
Gene lists read by software from the paper's tables and supplementary files (Rummagene). Names were converted to human gene symbols, whatever the organism studied; row order is not kept.

Column: cin-2010-079.nxml--Gene
Caption: that discriminated significantly between early (A plus B) and late (C plus D) tumors (**Table 6**)  Transcripts (mRNA) with significantly altered expression located within DNA segments with significant copy number change in progressive colorectal tumors (Dukes C plus D versus Dukes A plus B)DNADukes ADukes A–CDukes C–DSTX1 ACLDN4CLDN3RPL30PABPC1TATDN1EXOSC8C13orf7 (RNF219)RANBP5 (IP05)TPP2SLC14A1–002Dukes DWDR67RFXAPALG5RP11-50D16.3 (NHLRC3)KIAA1704CAB39 LTHSD1AL831999SPRY2TGDSCLDN10SLC10A2ANKRD10PCID2AF263545CD33 L3 (SIGLEC15)ATP5A1
Genes (19): ALG5, PABPC1, TBC1D31, ANKRD10, PCID2, TATDN1, RPL30, THSD1, RFXAP, TGDS, CLDN3, TPP2, CLDN4, EXOSC8, SLC10A2, CLDN10, GPALPP1, ATP5F1A, SPRY2
